Paper: PMC7376413
Source: Rummagene, which extracts columns of genes from supplementary tables. Genes are given as human symbols even where the study used another organism, and not in the table's order.

Column: BMRI2020-8926120.nxml--Gene; BMRI2020-8926120.nxml--WT; BMRI2020-8926120.nxml--EtOH; BMRI2020-8926120.nxml--EtOH_1; BMRI2020-8926120.nxml--EtOH_2; and 9 more
Caption: and accession numbers, as well as primer length and intron-spanning primers, were listed in **Table 1**  Details of the ten candidate reference genes and primers used in the qPCRACTBB2MGAPDHTUBB2aHPRT1SDHATBPYWHAZCYC1GUSB
Genes (9): GUSB TBP HPRT1 YWHAZ CYC1 ACTB SDHA B2M GAPDH
